Paper: PMC8679906
Gene lists read by software from the paper's tables and supplementary files (Rummagene). Names were converted to human gene symbols, whatever the organism studied; row order is not kept.

Column: peerj-09-12641-s007.xlsx-Sheet1-Biological_template_N_3; peerj-09-12641-s007.xlsx-Sheet1-Biological_template_N_3_1; peerj-09-12641-s007.xlsx-Sheet1-Biological_template_N_3_2
Caption: S1. The cycle threshold (CT) values of target and reference genes were seen in **Supplemental Information 7**  Cycle threshold (CT) values of 23 pheromone biosynthesis and degradation related genes and AyunRPS4 from A. yunnanensis in qPCR analyses  Click here for additional data file
Genes (10): PSMB9 FANCB PDLIM7 PNMA2 TFPT NEIL3 PNMA1 PNMA3 NEIL1 FANCC
